Paper: PMC9768990
Source: Rummagene, which extracts columns of genes from supplementary tables. Genes are given as human symbols even where the study used another organism, and not in the table's order.

Column: 12890_2022_2279_MOESM1_ESM.docx-0-Statistical_analysis_of_MMR_gene_co-mutation_with_ANK2
Caption: the cBioportal database was analyzed. The clinical characteristics of patients were summarized in Table **1**  Additional file1. Figure S1 Relationship between ANK2 mutation and clinical features in LUAD. A: ANK2 mutation was associated with enhanced PD-L1 expression in LUAD. B: Frequency of gene mutations with positive effects on immunotherapy in ANK2-MT and ANK2-WT LUAD. C: Frequency of gene mutations with negative effects on immunotherapy in ANK2-MT and ANK2-WT LUAD (*P < 0.05). Figure S2 Comparison of immune infiltration between ANK2-MT and ANK2-WT LUAD from TIMER database (*P < 0.05). Figure S3 Association of ANK2 expression with immune infiltration in LUAD. A: Correlation of ANK2 expression with immune infiltration in LUAD patients from TIMER database. B: ANK2 copy number variation affects the infiltrating levels of CD8+ T cell, CD4+ T cell, B cell, dendritic cell, macrophages, and neutrophils in LUAD. C: ANK2 expression in different immune subtypes in LUAD via TISIDB (*P < 0.05, **P < 0.01, ***P < 0.001). Figure S4 Relationship between ANK2 mutation and ANK2 expression in LUAD
Genes (46): ALK, ARID1A, ATM, ATR, BARD1, BRCA1, BRCA2, BRIP1, CCND1, CDK12, CDKN2A, CHEK1, CHEK2, CTNNB1, EGFR, EPHA7, ERCC2, FANCA, FGF19, FGF3, FGF4, JAK1, JAK2, KEAP1, KRAS, LRP1B, MDM2, MDM4, MET, MLH1, MRE11, MSH2, MSH6, NOTCH4, NRAS, PALB2, PBRM1, PMS2, POLD1, POLE, PTEN, RAD50, STK11, TERT, TET1, TP53

Column: 12890_2022_Article_2279.pdf-7-Table_3_Correlation_analysis_of_ANK2_and_marker_s_of_multiple
Genes (24): CCR1, CCR5, CCR6, CCR8, CD1C, CD2, CD3E, CD79A, CD8B, CSF1R, CXCR5, HAVCR1, HLA-DPA1, HLA-DQB1, HLA-DRA, ICOS, IL23R, IL2RA, KIR2DL3, KIR2DL4, KIR2DS4, KIR3DL1, KIR3DL2, NRP1
